Paper: PMC3296745
Source: Rummagene, which extracts columns of genes from supplementary tables. Genes are given as human symbols even where the study used another organism, and not in the table's order.

Column: pone.0032667.s005.xlsx-Table_TS-II-Unnamed_1
Caption: 619 deleted, 626 gained, and 19 deleted in some cells and gained in others (**Table S3**)  Genes identified in the minimal recurrent regions. a. Combined = genes deleted in some cell lines and gained in others. b. NE = not explored, UN = unchanged, UP = upregulated, DOWN = downregulated.(XLSX)  Click here for additional data file
Genes (697): LRSAM1, TLCD5, IL17D, NUP58, ANXA2R, CRABP2, CDC42BPA, TFB1M, WASF3, ACRV1, FYB1, BNIP5, ACOT2, ONECUT2, TPPP, WNT3A, KCTD3, RBPMS, TRIM17, PDGFRA, P4HTM, WBP4, FBXL7, ROPN1L, RAD1, TAF1B, SPATA13, LRRC71, SLC25A15, FAM161B, MRPL58, HSPA8, CADM3, GSX1, AKAP11, PDZD2, MIDEAS, DAB2, MYO1G, TERT, COL11A1, NEDD4L, AMACR, KLHDC8B, HMGCS1, RNF6, PROX1, GHSR, CFAP300, SULF2, ZIC3, TIAM2, OBSCN, YKT6, CPLX4, ACSM2A, AEBP1, CDH10, PAIP1, HYLS1, UBE2L5, ZNF410, PODXL, NPC1L1, SLC45A2, ACOT1, ZCCHC4, MKRN1, MRPS31, MRPL36, MKX, AMER2, NOX3, CNKSR3, ZNF678, PLEKHG4B, COQ8A, PARP4, GSR, OR6K3, CCBE1, NAALADL2, CCL28, TMLHE, BFSP1, PABPC3, OSMR, CDON, KIFC3, URAD, RAB19, HS3ST1, GJC2, MED10, CHEK1, SEPSECS, LAYN, APOA5, PATE1, TEX12, CLIC2, RAB37, PARD6G, DIP2C, CLMP, HPCAL1, ZDHHC20, FNDC3B, TBXAS1, FDXR, F8A2, ZIC4, ASAP2, CPAP, TARS1, CLPTM1L, MTRF1, ZFAT, HSPB2, SIRPA, SLC38A12, YWHAQ, SRGAP2B, PNPLA1, RAB4A, BCAN, PDYN, DPYD, RNF187, NCEH1, OGDH, OR10J5, ZMIZ2, OR10J4, CDH6, EPHA3, ZNF622, STT3A, OR6Y1, ANKH, ERI2, IRX2, PRKAA1, LNX2, MALT1, FBXO15, ANKS4B, NES, TTC24, NCOA3, PARP12, LDAF1, AMIGO3, YAP1, PPP2R1B, PHLDA2, ACSM2B, HMGB1, RAB18, ST3GAL1, CDH9, CABYR, JHY, TTC39C, FLT1, CRYM, SHISA2, OR10K2, FGF9, GRHL1, ZDHHC11, PTPN14, CXCR3, XRN2, NUP155, OSBPL1A, MYL7, AHRR, IFT88, KCNQ1, APCS, TNFSF11, ZDHHC11B, PLET1, SALL3, DAP, SLC12A7, PLXNA4, PAN3, C1QTNF3, MST1, SRD5A1, RHOU, SKA3, MKLN1, ELF1, NKD2, APEH, LAMA3, CDK8, H3-4, HAPLN2, TIMM21, BRD9, OR10J1, PDE4DIP, CNDP2, ACSM3, VWA8, COQ6, MBOAT4, CHIC2, DGKH, F8A3, WDR1, C3orf52, RBFA, CPED1, IBA57, POLR1D, MTUS2, LYRM1, MEF2D, SGCG, UGT3A1, IHO1, CDX2, ARHGAP42, C18orf63, MRPL55, NADK2, NFATC1, CYB5A, SDHD, ZNF532, HRH4, ATP9B, AFF2, APOA4, MRPL57, C5orf22, GOLIM4, SEC11C, GMPPB, CLDN20, LMAN1, JMJD4, AKAP7, ZNF136, UBXN8, HPS5, CSMD1, DNAJC21, DIXDC1, SUB1, ENTPD5, SORL1, SLC6A19, CEP72, USPL1, PSEN2, MTMR6, WDR70, TMPRSS7, ATP8B1, CD300LF, INKA1, WNT9A, TAS2R1, ZNF518B, TECTA, ACOT4, H2AB2, SPATA16, DLAT, OTOP2, ADCY2, ALPK2, ABHD10, CYS1, OR6P1, PPIA, STUM, ITPKB, SLITRK5, OTULINL, SDHA, ACOT6, TEX26, CACNA1A, KIT, CD300LB, BSN, SEMA5A, CAMK2B, ARF1, TENT4A, MMP10, IQGAP3, IRX4, SACS, SLC6A18, NHSL2, FAM216B, NHERF1, CPNE8, POMP, CLNK, CD1E, PDX1, PLCXD2, TBL1XR1, ACSM1, MTRR, C1QTNF9, PTBP2, PRLR, C1orf35, IMPACT, AGXT2, ISG20L2, SNAP47, RPL37, GSX2, CTNND2, NAP1L4, FGF10, UBL3, GTF2E2, BTG4, BSX, LATS2, HEATR4, H2AB3, PTGER4, NKX2-4, PMAIP1, NICN1, MRPS30, MASTL, SLC6A3, WDR6, PXT1, DIPK1C, DAG1, PTS, MARCHF11, CPSF3, SAA4, NARS1, OR10T2, PRDM9, VSTM2A, SKAP2, RPL21, RNF123, APOC3, EGFLAM, ACKR1, KCNK2, TXNL4A, RETREG1, TIMM8B, SEC22B, CARD6, TTC33, APOA1, KBTBD6, DENND2A, RTL5, MICU2, GHR, GTF3A, SLITRK3, KBTBD7, DNAL1, GCNA, CAPSL, ZPR1, MARCHF6, ARHGEF11, PDIA6, SLC37A3, SAA2, TRIO, ANGPTL5, ATP12A, DALRD3, NIPBL, PTCHD3, DDX25, OR6N1, BBOF1, SIDT2, ETV7, ZBTB35, NPR3, SKP2, PIH1D2, PDSS1, GRP, MYO10, YME1L1, ABI1, KATNAL1, OR6K2, XPO4, OTOP3, NUMB, ODC1, TNFSF10, ALDH6A1, RAX, ANGPTL2, C3orf62, IAH1, STK38, LPCAT1, RNF17, PATE2, RXFP3, NAA16, C7, SLC2A8, ALG9, CRYL1, DRD5, SEC61G, CDKN1C, MMP1, BCO2, GPRC5C, DCUN1D3, SLC9A3, SAP18, PAFAH1B2, RPS4X, PARP1, H2BC26, CCDC71, TAGLN3, DSTN, SLC66A2, NDUFAF3, NOL10, IPCEF1, DNAH3, SI, USH1G, ADAM17, C11orf52, SLITRK2, OPCML, C9, TRIP13, PURG, ATP6V1C2, TRIM11, PRSS38, POU2AF1, ECT2, TMED4, GCK, EPB41L2, METTL25B, ST8SIA3, HID1, SELENOP, RAB39B, PURB, H2AC25, POLD2, OR10X1, MTMR12, CNTN4, TBCEL, HDGF, SIRAL1, AMT, INSRR, SPTA1, MEDAG, ZNF442, CCSAP, FCRLA, OGT, CD300A, CDH12, ZMYND11, ARHGEF12, SPIDR, ANAPC4, SLITRK1, FAM3C, CPLANE1, KIZ, PRCC, NKAPD1, NUDCD3, CMBL, RGCC, DCTN6, CD300C, LEPROTL1, EGFR, NAXE, TNFRSF19, CNDP1, MTIF3, GJB6, EXOC3, SIK2, CRYAB, CEP126, SAA1, ADGRG3, FADS6, H2AZ2, FLT3, USP19, LIFR, MMP3, HTR2A, NAT9, WRN, THUMPD1, RHOA, LMBRD2, ESD, UGT3A2, ADGRG1, NLGN1, KLF11, SLC46A3, IRX1, ADAMTS16, BCHE, TMEM267, SPANXN1, RANBP3L, DNAH5, MRPL24, C5orf34, MECP2, KCTD20, PNMA1, OR10K1, SNX10, IP6K1, CTDP1, NUDT4B, SLC9A7, NTRK1, RPL12, MMP8, SARAF, SLC7A1, HCN1, NNT, LAMB2, DROSHA, PLCXD3, GRIK4, NSUN2, NDUFS6, MECOM, GM2A, SRSF3, ANKRD29, GPR101, FASTKD3, USP12, FBXO4, GPX1, C6, RP2, NIBAN2, PUS3, FECH, GOLPH3, OTULIN, ZNF563, IL18, SLC1A3, RBMX, FOXO1, PPP2CB, GARNL3, TPTE, SLC2A9, CCM2, FCGR2B, OR6N2, NEK7, VBP1, ATP8A2, ATP6V1G3, TCTA, WNT16, ARHGEF6, IMPDH2, RRM2, SMYD2, ANKRD26, SC5D, ACBD5, POU2F3, USH2A, ITGB1BP1, BUD13, RUBCNL, AIM2, EEF1AKMT1, CNTN6, SLC16A2, SLC67A1, CFAP68, CDR2L, PGR, DRC7, GPATCH4, ICE1, CNTN5, GCSAM, RICTOR, FCER1A, ARIH2, GTF2H1, ALOX5AP, BRIX1, TEX15, DCC, HIPK2, ZFR, HDAC8, KATNB1, PYHIN1, IL7R, GPR12, SLC34A2, ZP2, GUK1, KDM7A, RPUSD4, RASL11A, PTGR2, QRICH1, PEAR1, SPEF2, CITED1, TRPC6, OR10R2, CENPF, ERCC6L, MAPK13, GPC3, ZNF79, CD300E, MACROD2, OR10Z1, ZNF44, UBASH3B, STXBP1, CRTAM, OXCT1, CHL1, IFI16, CCT5, ZNF407, SCAF8, PTPRC, LIN52, PHLDB2, CCDC127, BRPF3, RIOX1, NPC1, UBA7, MIPEP, SH2D2A, DDX56, OR6K6, ZIC1, PIN4, TRAIP, PI4K2B, ADNP2, KCNG2, ADAMTS12, RAI14, ATP5PD, RALGPS1, USP4, PDCD6, GRIN2C, LRCH1, MNDA
